Paper: PMC9128282
Source: Rummagene, which extracts columns of genes from supplementary tables. Genes are given as human symbols even where the study used another organism, and not in the table's order.

Column: 12957_2022_2608_MOESM3_ESM.csv--immuneGene
Caption: Altogether, 331 immune-related genes were acquired in MSigDB of Broad Institute, and 1**2**  Additional file 3. Supplementary material 2
Genes (314): RSAD2 ACIN1 APOA1 CCR2 POU2F2 ST6GAL1 ZNF675 SEMA3C CTLA4 IL4R IFI6 MNX1 TLR8 PREX1 MR1 FCN1 NCOA6 TBX1 ARHGDIB CD28 NOTCH4 CD7 SNRK TRAF6 LDB1 BLNK TREM1 SKAP1 ELP1 PRELID1 LST1 SCIN IL7 COLEC12 SPACA3 GTPBP1 PAX5 CCL22 FCGR1A ZEB1 KIRREL3 RPS19 AQP9 CMKLR1 NHEJ1 GZMA CXCL13 APOBEC3G NLRC3 OPRK1 HRH2 FCAR CD83 TRAT1 TPD52 ATP6V0A2 LAX1 CD3E APOA2 APLN GPR65 IL27 MS4A1 IL10RB HELLS IL17A CCR5 CD47 CCL21 AIM2 CCL4 CARTPT ZBTB16 CD79A CCL23 MAP4K1 CEACAM8 CCR6 MAP4K2 SP2 CCL18 LIG1 IKBKG PRL BNIP3L SEMA4D CHUK IL32 SIT1 CDC42 CTSS IFITM3 CSF1 IL12A THY1 CRTAM TNFAIP1 APOBEC3F ACVR2A GPI CD79B LAT2 DPP4 FYB1 FCGRT NCF4 SAA1 NCR1 CDK6 MAFB BCL10 IL2RA LY86 SLA2 IFNK BST1 HDAC9 IL17B JAG2 FTH1 SPI1 LCK DEFB4A NFIL3 TRIM22 C2 CCL19 LTF EBI3 CCL20 LIG3 NCK1 SCG2 MAP3K7 CTSG SOD1 IRF8 KAT6A GBP2 LY75 ACVR1B CCR8 IL16 TCF7 TCF12 PSMB10 CD4 IGSF6 IL2 IK LILRB2 IFNL1 S1PR4 TLR7 RAB3D KMT2A BNIP3 PDCD1 ACKR2 IL18BP CALCA CD24 LYN POU2AF1 INHA LAT YTHDF2 TREM2 DYRK3 CD1D ELF4 EREG CCL25 SIRPG DEFB1 FYN SART1 SOCS5 CCL2 VTN CNIH1 RFX1 IL27RA CX3CL1 IL10 HCLS1 CIITA TLR4 DMBT1 CEBPG TARBP2 PYDC1 AKT1 MIA3 NCK2 CHST4 IFITM2 FOXP3 TAPBP CCL5 TGFB2 MLF1 ERAP2 VIPR1 ETS1 TRAF2 OPRD1 LCP2 PTGER4 UBE2N RGS1 DOCK2 GPR183 SFTPD BST2 SYK IL6ST IL6R FOXO3 INHBA LTB4R IL1R2 DPP8 HDAC5 ITGB2 MAL WAS CCL26 FCN2 CKLF IL12B GLMN NOTCH2 ACKR4 ADGRE5 CXCL12 IL31RA CD86 CD164 IRAG2 KAT8 CD74 HDAC4 IL21 MADCAM1 GEM CLEC7A CCR4 MALT1 IFI16 CFHR1 CCR1 CRHR1 AIMP1 CD274 MBP PTGDR2 CXCR4 CD276 PTPRC MS4A2 C1QBP CD40LG ICOSLG MYH9 CD22 FCGR3A CNR2 CTSW PTAFR TGFB1 SEMA7A CD34 TNFRSF4 C5AR1 CXCL8 PRKRA TNFSF13 IL6 DCSTAMP SPINK5 RASGRP4 RUNX1 CADM1 SECTM1 TENM1 TNFRSF14 KIR2DL3 BCAR1 KRT1 CD96 CST7 CD2 BCL2 CTSE FCGR3B MMP9 IL2RG CEBPB IL15 CXCR2 IFNLR1 FCGR2B CD3D IL7R CCL24 ANXA11 AZU1 ZAP70 NFAM1 RAG1 HDAC7 HAMP IL18
